Paper: PMC8824480
Source: Rummagene, which extracts columns of genes from supplementary tables. Genes are given as human symbols even where the study used another organism, and not in the table's order.

Column: elife-70151.nxml--Genes
Caption: Weinberg, 2008; Dongre and Weinberg, 2019; Thiery et al., 2009; Nieto et al., 2016; **Table 1**  A list of the genes that are involved between gastrulation and metastasis progression.A list of the 50 genes that play essential role in governing both metastasis and gastrulation progression. The gastrulation defects in Xenopus or zebrafish that are induced by knockdown of each of these genes were indicated. The molecular mechanism in metastasis that is inhibited by knockdown of each of the same genes was indicatedBMPWNTFGFEGFPDGFCXCL12CXCR4PIK3CAYESFYNMAPK1SHP2SNAI1SNAI2TWIST1TBXTZEB1GSCFOXC2STAT3POU5F1EZH2EHMT2BMI1RHOACDC42RAC1ROCK2PAR1PRKCICAP1EZREPCAMITGB1/ ITA5FN1HAS2MMP14COX1PTGESSLC39A6GNA12 /13OGTCCN1TRPM7MAPKAPK2B4GALT1IER2TIP1PAK5MARCKS
Genes (6): EGF, EPCAM, HAS2, PRKCI, PTPN11, TAX1BP3
